Paper: PMC9006872
Gene lists read by software from the paper's tables and supplementary files (Rummagene). Names were converted to human gene symbols, whatever the organism studied; row order is not kept.

Column: Table2.XLSX-mtissue_normTissue_chr20_focus-ens_gene_id; Table2.XLSX-mtissue_normTissue_chr20_focus-mol_name
Caption: Click here for additional data file
Genes (112): ABHD16B, ACOT8, ADA, ARFGAP1, ARFRP1, BHLHE23, BIRC7, C20orf204, CCN5, CD40, CDH22, CHRNA4, COL20A1, COL9A3, CTSA, DBNDD2, DIDO1, DNAJC5, DNTTIP1, EEF1A2, ELMO2, EPPIN, EYA2, FITM2, FNDC11, GDAP1L1, GID8, GMEB2, HNF4A, IFT52, JPH2, KCNK15, KCNQ2, KCNS1, L3MBTL1, LIME1, LKAAEAR1, MATN4, MMP9, MRGBP, MYBL2, MYT1, NCOA5, NEURL2, NKAIN4, NTSR1, OGFR, OPRL1, OSER1, PABPC1L, PCIF1, PCMTD2, PI3, PIGT, PKIG, PLTP, PPDPF, PRPF6, PTK6, R3HDML, RGS19, RIMS4, RTEL1, SAMD10, SDC4, SEMG1, SERINC3, SGK2, SLC12A5, SLC13A3, SLC17A9, SLC2A10, SLC2A4RG, SLC35H1, SLPI, SNX21, SOX18, SPATA25, SPINT3, SRMS, SRSF6, STK4, STMN3, SYS1, TCEA2, TCFL5, TNFRSF6B, TNNC2, TOMM34, TOX2, TP53RK, TP53TG5, TPD52L2, TTPAL, UCKL1, WFDC10B, WFDC11, WFDC12, WFDC13, WFDC2, WFDC3, WFDC5, WFDC6, YTHDF1, YWHAB, ZBTB46, ZGPAT, ZNF334, ZNF335, ZNF512B, ZSWIM1, ZSWIM3
